Paper: PMC11861115
Source: Rummagene, which extracts columns of genes from supplementary tables. Genes are given as human symbols even where the study used another organism, and not in the table's order.

Column: 432_2025_6141_MOESM1_ESM.docx-0-Supplementary_Table_1_List_and_assay_ID_of_analyzed_genes_1
Genes (8): ABCC3, ACTB, AMT, FPGS, GAPDH, GGH, SLC46A1, TYMS
